Paper: PMC6467440
Gene lists read by software from the paper's tables and supplementary files (Rummagene). Names were converted to human gene symbols, whatever the organism studied; row order is not kept.

Column: pone.0205782.s001.xlsx-PTT-NOME_PRÉ_TREINO
Caption: Full article data.Patellar Tendon and Vastus Lateralis Shear modulus, Tendon Thickness, Muscle Thickness and Knee Torque pre and post intervention.(XLSX)  Click here for additional data file
Genes (7): EXOSC1 EXOSC10 EXOSC2 EXOSC6 EXOSC8 EXOSC9 MRPL28
